Paper: PMC9151784
Source: Rummagene, which extracts columns of genes from supplementary tables. Genes are given as human symbols even where the study used another organism, and not in the table's order.

Column: 41467_2022_30690_MOESM4_ESM.xlsx-Data_28_JHAMT_microsynteny-Abbreviation
Caption: whole-genome sequencing strategies, we generated de novo genome assemblies for six myriapod species (Fig. **1**)  Supplementary Data 1-28
Genes (20): AGPAT1, C4orf33, CA10, CETN1, DDX49, FUCA1, GGH, HP, KLHL5, LRTOMT, NUDT15, POSTN, PTK2B, RNF121, RTN4IP1, SQSTM1, TGFBI, TPR, TYRP1, UBN1
